Paper: PMC6454118
Gene lists read by software from the paper's tables and supplementary files (Rummagene). Names were converted to human gene symbols, whatever the organism studied; row order is not kept.

Column: Table_1.xlsx-Differential_Data-Unnamed_11
Caption: BAG3 in PDACs, we screened differential mRNA expression by BAG3 knockdown in BxPC3 cells (**Supplementary Data 1**)  Click here for additional data file
Genes (943): TRIB1, PNMA1, BEX1, UQCRHL, GABPB1, KANK4, RAD51AP1, CEP85L, PLAU, RAD54B, SPCS2, QKI, SPOPL, GYS1, LY96, UBXN8, XRCC1, PLCB1, SPTLC3, CALR, GART, KNTC1, ITGA2, HMGB2, FGGY, FAM168B, KRT10, MAGED4B, CENPH, PRIM1, TACC3, PIF1, ASPNAT, PLIN2, POLR2L, CSRP2, CPT1A, RAD54L, ZNF419, COMMD4, GNAQ, MRPS27, DPYSL2, UGT1A9, ASPM, ACSL3, MID1IP1, AASS, FABP1, ARHGEF40, ACTN4, KLC1, APOBEC3A, ANXA9, ORMDL1, PGC, TAPBPL, RAB21, RCAN1, SLC38A1, TSR2, CNN1, RPL37, PSMC3IP, NCAPG2, TPX2, HECA, HSPA13, ANP32A, OSGIN1, ARLN, PCYT2, AFG1L, ADPRM, IQCK, SEMA3B, IRS1, UGT1A1, CHTOP, CASK, ZNF566, MBP, INPP5D, FARS2, SNRPA, TMCC1, BZW1, VCPKMT, PRNP, HNRNPH3, ITGB1, SAT1, TPD52, TUBE1, PRDM10, STIL, IFT25, EIF5A2, BIRC5, ZNF84, SLC1A5, HPF1, CDC45, GMNN, TTC39C, ADH4, HNRNPDL, NMT2, ZNF235, CKLF, UBE2E2, ZNF511, UBE2W, EFCAB11, HNRNPM, SRSF2, SRSF3, FXYD6-FXYD2, DDC, SOCS3, BIRC3, FST, TMEM256, CLU, MAP3K20, CCP110, PCCA, FAM107B, GPD1L, UQCRH, MT2A, GALE, CHEK1, SORD, PIGP, RGPD8, DNPH1, CALM1, PDGFA, PCCB, SKIC8, VPS26B, STMN1, BLOC1S1, OGFOD1, MCM3, DGKK, TRIP13, RPGRIP1L, MYBL1, UBR7, TMEM106C, CNST, SLC16A10, CSRP1, SNRPA1, LEAP2, UGT1A10, AKIRIN2, NHSL1, CREBRF, MCM4, CRIPT, HJURP, EIF3A, USP18, NAA25, UGT2A3, PRC1, ANKRD37, SPTLC1, GLT8D1, TCTN3, KIF11, ZNF266, HNMT, HP, PRAP1, ALDH6A1, H2AX, PIMREG, GPCPD1, PLRG1, NAGA, SFT2D3, SMOX, ZNF326, CSTA, F10, FBXO5, LCN15, PROSER1, FLVCR1, RHNO1, BRAP, DNAJA1, ACSL5, SRSF7, CHMP4C, ACOT2, SLC12A4, RNPS1, PTP4A2, APOBEC3B, CRIP2, ELOC, CLGN, ACOT9, DBF4B, EGR1, RAB17, TNFRSF19, SLC27A2, NEDD4L, ZNF283, SLC39A4, SERPINA7, HACD1, SERPINA6, SLC35F6, HEPACAM, PAFAH1B1, MEGF8, DTL, PDLIM5, DNAJB9, NDC1, ATG2A, ACSM2A, ANTXR2, CHORDC1, BTN3A2, SULT1A4, RGCC, MBL2, CHST14, PHLDB2, PPARGC1A, RGPD4, HEXIM1, CSGALNACT2, SLC7A1, LRRC3, VRK1, UGT1A7, GRB10, USP11, PPP2R2D, ABHD14B, NAGS, PDZK1, IDH2, PDCD5, ACSL1, SLF1, FANCA, HS2ST1, ZBED3, ENO3, CORO1A, PRIMA1, NCAPD2, RPL41, DLGAP5, FANCG, ADI1, ALG13, TFDP1, NFKBIB, PXYLP1, CEP55, RIOK3, MAN1B1, SPOCK2, LRG1, RGPD6, DDIAS, KIF14, AP1S2, DPF2, RBM18, FAM43A, ARG2, SPC24, DCPS, KYNU, SLC7A2, DEPDC1, TUBB4B, CAMK2G, UHRF1, HSPA14, GPSM2, TMEM201, EIF4EBP1, POLD3, NCAPG, CAT, SLC13A5, SAPCD2, APOA2, TMEM14A, APOA5, SLC16A3, ARRDC3, UGT1A6, POFUT1, PALM2AKAP2, CHN2, VWA1, ST13, DEPP1, UPP1, SLC19A3, CORO2A, SERF2, CDCA4, CDCA7, ACAA1, IL17RB, ABCA5, CDCA7L, NUP35, MIPEP, CCDC69, RRM1, RAB10, TXNDC9, UPF3B, ING2, GRHPR, PXK, RSKR, MKLN1, TFCP2, UTRN, ANKRD1, KIF20A, ATXN1, RRP36, HMG20B, MRPL38, PLA2G2A, NSMCE4A, RAB3GAP2, ELOA, PAAF1, KLF10, CCNE1, SAMM50, CCNA2, ZNF708, SLC2A13, CUEDC2, SERPINA11, TMEM154, UCP2, KIF23, IFT22, GSAP, WDR33, TROAP, TBC1D1, NOP58, MED10, GSTM4, GABBR1, ZNF529, TRIM33, AGA, UBD, DIO1, E2F8, NAA50, CLK1, CTSA, TRMT1, PTPRN2, IQGAP2, UGT1A3, CCNB1, AQP3, OSBPL10, ZNHIT6, CPB2, RAD1, H1-0, SLC22A15, SLC2A9, IGF2BP1, RASL10B, CISD1, PPIH, CDCA3, AIMP1, ZC3HAV1, SLC25A1, SBDS, ACOT1, CCDC183, MRPS15, BOP1, CDC6, CPED1, BST2, BEX2, GTF2A2, FZR1, CD55, ZNF143, PNPLA8, RGPD3, WRAP53, RBM39, PARP1, HAUS1, SMIM19, HEPN1, PRMT3, L1CAM, MAPKAPK3, GSTA1, UBE2D1, CXCL8, MGST3, HMBS, SLBP, ERAP2, ANXA2, SULT1A1, HPR, TKT, GLA, EIF4E, STEAP3, PPP4R4, PSPH, PPM1H, OST4, ZNF367, MCM10, ARL8B, NCAPD3, TALDO1, MAP3K7, SLC31A1, ATP8B2, GCC1, FAM177A1, CDKN2B, GTF2F2, VARS1, SLC38A10, TMEM70, WASL, FMR1, SPTBN1, UGT2B4, NAA38, MELK, PLOD1, ACADS, CLCN6, GTSE1, KRTAP3-1, UNG, TGM2, PRSS8, AJUBA, WDR3, ASMTL, RNF111, POP7, SULT2A1, ZNF697, ASNS, ODAM, CKAP2, ALYREF, GTPBP10, FAM199X, CDH2, DMKN, SLC2A3, SF3A3, AKR7A2, GOLM1, PLTP, LIPC, PGAM1, SERPINA10, MAP7D2, CTH, BCKDHB, SKP2, CDC25A, PIR, CENPF, PUSL1, DIAPH3, SULT1A2, MYLK, STX3, BRCA1, NKAP, SNRNP25, HIPK2, MTHFD2, AURKA, SF3A1, NDUFA3, GPAM, NDUFA7, RRS1, FBXO4, YTHDC1, CDA, AOC2, FYRD1, VLDLR, HDGF, CHAF1A, MCM2, UTP4, MARF1, PHGDH, TAB3, LOX, TNFRSF10D, ANO7, PYROXD1, ACSM2B, UTP15, GPX3, TBC1D8, ZNF227, LAMTOR2, RMI2, ZNF260, CTPS1, P4HA2, CHMP3, TES, FAM229B, RAE1, SHC2, SLC13A3, SLC5A9, PHPT1, PFKFB4, METRNL, PLEKHB1, RRAGC, ANLN, QPRT, PLA2G12B, DNAJC12, ATP5MJ, TMEM268, ALDOC, SHMT1, FZD6, BARD1, AKR1B15, ASB9, EIF1, TUBB, RNF20, HARS1, SERPINE2, SRSF11, FDPS, PMAIP1, NUCB2, RNASET2, PRMT2, YRDC, UBE2C, HEATR5A, AURKB, SERPINI1, CAPNS1, CTHRC1, FIS1, ATG9A, LDLRAD3, TBC1D15, TXNIP, NIPSNAP1, SPC25, C11orf58, FANCI, S100A4, SNRNP40, GNAI2, UBE2T, EXO1, ARRB1, FAM111B, HSPBAP1, SHPK, BMP6, GINS4, CHCHD7, CD2BP2, RBKS, ZGPAT, TANC1, SEC63, C1S, IL6, P4HA1, CDCA5, CCDC167, SGO2, RBM14, SARDH, CKB, ZSCAN9, NT5DC1, MAGED1, RFLNB, RPA1, RSL24D1, ALDH5A1, BUB1, SLC2A14, ZNF224, HCFC1R1, STMN3, CAMK2D, MAPRE2, C5AR1, BUB1B, CKAP2L, SUB1, SACK1D, IL11, ITGB3BP, RPA3, TNRC6B, INHBE, PRMT5, TCP11L2, ARHGAP11A, GTF2H5, NMB, PABPC1L, RHOBTB1, CBLB, ZNF345, NARS1, WARS1, GINS2, ZNF284, LPIN1, ABCC6, HELLS, ARHGAP11B, MCCC1, TMEM97, CDCA2, ANXA4, PAQR5, CDK5, PTPRK, UGT1A8, KIF15, ZNF226, RAD50, TTR, RAP1A, FANCD2, MRPL40, SRSF1, VGF, TBCD, ZNF559, RNF103-CHMP3, RARRES2, KIFC1, MRPL57, NREP, PHKB, MXD4, PCK1, SNAPIN, WDR54, ZGRF1, LIME1, GDPD3, SLC7A11, ANKRD11, ERP27, ANXA6, GDF15, TAX1BP1, DGAT1, COQ2, C3orf52, RASSF4, ALDH7A1, HYPK, SPARC, MASTL, VSNL1, CDK1, MMAB, PSAT1, KLHL24, SULT1A3, SNRPD1, KIF9, NDUFB10, ABCB6, ARFGEF2, TTC13, DSCC1, PTDSS1, GSTA2, MPZL2, SHC1, LGALS8, CCDC34, RRM2, ORC1, HIBADH, PHYH, DHFR, CTSV, TEDC2, AP1M2, MTARC1, TYMS, RDX, KIF2C, TSC22D3, MRPS28, IGDCC3, TUBGCP3, RBCK1, ABCE1, TNNI2, BCL7A, CLCC1, TMEM237, FIBP, ZFAND3, SRP19, SERGEF, RIDA, IER5L, ASGR1, BRI3BP, AMMECR1, CSE1L, CENPP, HINT1, PRELID2, FGL1, SPAG5, STK26, RFC5, ODC1, ATP6V0E2, ZNF329, F2RL1, ZNF638, GMFB, EPHX2, TMEM141, FOSL2, SLC37A4, HSD17B2, UGT1A5, POLQ, CDKN3, SH3BP2, GLDC, ZNF223, TCEA1, DHX40, ALCAM, SWAP70, TOP2A, ZNF134, SLC25A10, EBNA1BP2, NEK6, BHMT2, ACVR2A, FAM162A, NEDD9, KLF11, CLIC4, SELENOM, PDLIM7, GFER, NUBPL, ANGPTL8, TRIM23, CAP1, BCAT1, HSPA9, STAM, TK1, G2E3, SREK1IP1, FXYD1, HNRNPA3, REXO2, NRM, SCAND3, OGT, ARL6IP4, SRARP, LRP10, AMT, PPP1R1C, WWC3, KIF18A, SCARB2, PNKP, TUBB3, DIPK2A, CENPA, DNAJC10, CMTM1, APOBEC3A_B, LIMK2, PCBP2, RHOBTB3, ATOX1, MCM6, OSTM1, HSPE1-MOB4, MOB4, ATP6V1B2, MIS18A, UFM1, ISM2, MIS12, CAVIN2, ZNF557, FOXC1, OGA, ZNF140, THOC3, STAR, BET1, RFC4, POLA2, TMEM200A, ACOX2, STOM, CDT1, DQX1, FZD4, MPP7, PIGZ, ZWINT, PERP, TMEM37, CENPU, RPS18, NUDT1, CALM2, NQO2, KLF9, SMC4, FXYD2, CFI, TESC, STYXL1, CHEK2, ZNF480, MAGED4, RETREG2, FIGNL1, APOC3, CPLX1, EIF6, NPC1, MYL6, HEY1, PRSS53, SGO1, UGT1A4, SLU7, ASB1, UBQLN1, MARS2, DBI, ZNF567, FSBP, DDX18, HES1, CRIP1, ARHGEF39, MKI67, LMO4, AREG, YWHAB, ACSS3, AKR1B10, HADH, NUP98, NSMCE1, ZNF350, DDIT4, THAP6, TUBA1B, SYNE3, JPT1, PARD3, SKA1, BBS10, ASF1B, CETN2, CDKN2C, CYP24A1, MMS22L, CKS2, STK17A, IFI30, PON3, AUNIP, LACTB, PCLAF, RGPD5, ACAD9, TET3, PRR11, DDX31, SERPINA4, TOMM34, KITLG, RNF5, CALM3, ORC3, ZSWIM6, TMEM18, TCEA3
